Source: Rummagene, which extracts columns of genes from supplementary tables. Genes are given as human symbols even where the study used another organism, and not in the table's order.

Genes (34): ADAM12, ADAMTS2, CACNA1G, CAPN2, CAPN6, CD151, COL2A1, COL4A3, DCN, ELN, F11R, FBLN2, FBN2, HAPLN1, HSPG2, ITGA10, ITGA3, KDR, LOXL2, MATN1, MFAP2, MMP2, NID2, PCOLCE2, PECAM1, PRNP, SCUBE1, SERPINH1, SPARC, SPP1, SPTBN2, ST8SIA4, TIMP2, TNXB
Column: genes-10-00745.nxml--Gene_Symbol_s
Caption: thrombospondin motifs protein family members. There was significant overlap of genes across these pathways (**Table 4**)  Genes found within enriched pathways identified by both PANTHER and Reactome based on DE in articular cartilage. Only 3 out of 60 genes were found in a single pathway, while 8 genes (all collagen subtypes) were found in all enriched pathways. For each gene “x” designates the pathway(s) in which it was foundADAM12ADAM19ADAMTS2ADAMTS3xCACNA1GCACNA1HCAPN6COL2A1COL4A1COL9A1COL9A2COL9A3ELNF11RFBLN2FBN2HAPLN1HSPG2ITGA10KDRLOXL2MATN1MATN3MFAP2MMP2MMP15NID2PECAM1SERPINH1SPARCSPTBN2CAPN2CD151COL4A3DCNITGA3ITGAMLTB2LTB3LTB4PCOLCE2PRNPSCUBE1SPP1ST8SIA4TIMP2TNXB

Paper: PMC6826356
